Source: Rummagene, which extracts columns of genes from supplementary tables. Genes are given as human symbols even where the study used another organism, and not in the table's order.

Genes (38): NANOG SIN3A SAP30 MTA2 MYC POU5F1 FBXW7 RCOR1 NPM1 CTCF STAG2 RAD21 KDM1A YY1 NCOR1 H2BC11 KAT2A RB1 RBL2 HDAC1 SNAI1 SUZ12 EED TP53 REST DDX5 CHD8 HTT CREBBP MBD2 CTDSP1 SIN3B SMC3 H2BC5 SKP2 EP300 H2BC9 NIPBL
Column: thnov13p0197s1.xlsx-Dataset_for_Fig_5-Table_S1_The_dataset_for_Figure_5; thnov13p0197s1.xlsx-Dataset_for_Fig_5-Unnamed_10; thnov13p0197s1.xlsx-Whole_Cistrom_screening_result-Table_S2_The_cistrome_screening_results_for_Figure_5
Caption: Supplementary table  Click here for additional data file

Paper: PMC9800733
